Source: Rummagene, which extracts columns of genes from supplementary tables. Genes are given as human symbols even where the study used another organism, and not in the table's order.

Genes (17): ACAN, ALAS1, BAX, BCL2, CD44, COL1A1, COL2A1, GAPDH, GUSB, HIF1A, IPO8, ITGB1, NT5E, PCNA, SOX9, THY1, YWHAZ
Column: STM-17-5-02.nxml--Gene

Paper: PMC12715487
